Paper: PMC10185908
Gene lists read by software from the paper's tables and supplementary files (Rummagene). Names were converted to human gene symbols, whatever the organism studied; row order is not kept.

Column: Table_2.docx-0-Name
Caption: Click here for additional data file
Genes (6): AIM2, FAS, PLAUR, SORT1, STAT1, ZBP1

Column: Table_1.xlsx-Sheet1-Unnamed_1
Caption: Click here for additional data file
Genes (1213): AATF, ABCA2, ABCB9, ABCC1, ABL1, ABL2, ACAA2, ACACA, ACER2, ACKR3, ACO1, ACP2, ACP5, ACSF2, ACSL1, ACSL3, ACSL4, ACSL5, ACSL6, ACVR1, ACVR1B, ADGRE2, ADORA1, ADPRS, ADRA1A, ADRB2, AEN, AGA, AGT, AGTR2, AIFM1, AIFM2, AIM2, AIRE, AKR1C1, AKR1C2, AKR1C3, AKT1, ALOX12, ALOX15, ALOX5, AMBRA1, ANXA6, AP1B1, AP1G1, AP1M1, AP1M2, AP1S1, AP1S2, AP1S3, AP3B1, AP3B2, AP3D1, AP3M1, AP3M2, AP3S1, AP3S2, AP4B1, AP4E1, AP4M1, AP4S1, APAF1, APPL1, AR, ARF1, ARHGEF2, ARL6IP5, ARL8B, ARMC10, ARRB2, ARSA, ARSB, ARSG, ASAH1, ASAH2, ATF3, ATF4, ATF6, ATG101, ATG13, ATG14, ATG2A, ATG2B, ATG5, ATG7, ATM, ATP10B, ATP13A2, ATP2A1, ATP2A3, ATP5IF1, ATP5MC3, ATP6AP1, ATP6V0A1, ATP6V0A2, ATP6V0A4, ATP6V0B, ATP6V0C, ATP6V0D1, ATP6V0D2, ATP6V0E1, ATP6V0E2, ATP6V1A, ATP6V1B1, ATP6V1B2, ATP6V1C1, ATP6V1C2, ATP6V1D, ATP6V1E1, ATP6V1E2, ATP6V1G1, ATP6V1G2, ATP6V1H, ATP7A, ATP7B, AUP1, AVP, BACH1, BAD, BAG3, BAG5, BAG6, BAK1, BAX, BBC3, BCAP31, BCL10, BCL2, BCL2A1, BCL2L1, BCL2L10, BCL2L11, BCL2L12, BCL2L14, BCL2L2, BCL3, BCLAF1, BDKRB2, BDNF, BECN1, BID, BIK, BIRC2, BIRC3, BIRC6, BLK, BLOC1S1, BLOC1S2, BMF, BMP4, BMP5, BMPR1B, BNIP3, BNIP3L, BOK, BORCS5, BORCS6, BRCA1, BRCA2, BRSK2, BTK, C9orf72, CA9, CAAP1, CALCOCO2, CAMK2B, CAMKK2, CAMP, CAPN1, CAPN2, CAPNS1, CARS1, CASP1, CASP10, CASP12, CASP2, CASP3, CASP4, CASP5, CASP6, CASP8, CASP8AP2, CASP9, CAV1, CBL, CBS, CCAR2, CCK, CD14, CD164, CD24, CD27, CD28, CD300A, CD38, CD3E, CD44, CD5, CD63, CD68, CD70, CD74, CD84, CDC37, CDC42, CDH1, CDIP1, CDK5, CDK5R1, CDKN1A, CDKN2A, CDKN2D, CEBPB, CFLAR, CHAC1, CHCHD10, CHEK2, CHGA, CHMP1A, CHMP2A, CHMP2B, CHMP3, CHMP4A, CHMP4B, CHMP4C, CHMP5, CHMP6, CHMP7, CHUK, CIB1, CIDEB, CISD1, CISD2, CLEC16A, CLN3, CLN5, CLNK, CLTA, CLTB, CLTC, CLTCL1, CLU, COA8, COL2A1, CP, CPLX2, CPTP, CRADD, CREB3, CREB3L1, CRH, CRIP1, CRYAB, CS, CSF2, CSNK2A1, CSNK2A2, CTH, CTNNA1, CTNS, CTSA, CTSB, CTSC, CTSD, CTSE, CTSF, CTSG, CTSH, CTSK, CTSL, CTSO, CTSS, CTSV, CTSW, CTSZ, CTTN, CUL1, CUL2, CUL3, CUL4A, CUL5, CX3CL1, CX3CR1, CXCL12, CYBB, CYCS, CYLD, CYP1B1, DAB2IP, DAP, DAP3, DAPK1, DAPK2, DAPK3, DAPL1, DAXX, DBH, DCC, DCN, DDIAS, DDIT3, DDIT4, DDRGK1, DDX3X, DDX47, DDX5, DEDD, DEDD2, DEF8, DELE1, DEPDC5, DEPP1, DEPTOR, DHRSX, DIABLO, DIDO1, DLAT, DLD, DNAJA1, DNAJC10, DNASE2, DNASE2B, DNM1L, DPF2, DPP4, DRAM1, DRAM2, DYRK2, E2F1, E2F2, EDA2R, EEF1A1, EEF1A2, EIF2AK2, EIF2AK3, EIF2AK4, EIF4G1, EIF4G2, ELANE, ELAPOR1, ELL3, EMC2, ENO1, ENTPD4, EP300, EPHA2, EPM2A, EPO, ERBB3, ERCC4, ERCC6, ERN1, ERN2, ERO1A, ERP29, EXOC1, EXOC4, EXOC7, EXOC8, EYA1, EYA2, EYA3, EYA4, FADD, FADS2, FAF1, FAIM, FAIM2, FAM162A, FANCD2, FAS, FASLG, FASTK, FBH1, FBXL2, FBXO7, FBXW7, FDFT1, FDX1, FEM1B, FER, FERRY3, FES, FEZ1, FEZ2, FGA, FGB, FGF10, FGFR1, FGFR3, FGG, FGR, FHIT, FIGNL1, FIS1, FLCN, FNIP2, FOXF1, FOXK1, FOXK2, FOXO1, FOXO3, FSTL1, FTH1, FTL, FTMT, FUCA1, FXN, FYCO1, FYN, FZD5, FZD9, G0S2, G6PD, GAA, GAB2, GABARAP, GALC, GALNS, GAPDH, GATA1, GATA2, GATA4, GBA1, GCC2, GCLC, GCLM, GCSH, GDNF, GFAP, GFRAL, GGA1, GGA2, GGA3, GGCT, GHITM, GLA, GLB1, GLS, GLS2, GLUD1, GLUD2, GM2A, GNAI2, GNAI3, GNPTAB, GNPTG, GNS, GOLGA2, GOT1, GPER1, GPR137, GPR137B, GPSM1, GPX1, GPX4, GRINA, GSDMA, GSDMB, GSDMC, GSDMD, GSDME, GSK3A, GSK3B, GSKIP, GSS, GSTP1, GUSB, GZMB, HAX1, HDAC1, HDAC6, HERC1, HERPUD1, HEXA, HEXB, HGF, HGS, HGSNAT, HIC1, HIF1A, HINT1, HIP1, HIP1R, HIPK1, HIPK2, HMGB1, HMGB2, HMGCR, HMOX1, HNRNPK, HPS6, HRAS, HRK, HSBP1, HSP90AA1, HSPA1A, HSPA1B, HSPA8, HSPB1, HSPB8, HTR2B, HTRA2, HTT, HUWE1, HYAL1, HYAL2, HYOU1, ICAM1, IDS, IDUA, IFI16, IFI27, IFI27L1, IFI27L2, IFI6, IFNAR1, IFNAR2, IFNB1, IFNG, IFNGR1, IFNGR2, IGF1, IGF2R, IKBKB, IKBKE, IKBKG, IL10, IL10RA, IL12A, IL13, IL13RA2, IL18, IL19, IL1A, IL1B, IL2, IL20RA, IL33, IL4, IL4R, IL6, IL6R, IL7, INCA1, ING2, ING5, INHBA, INHBB, INS, IREB2, IRF1, IRF2, IRF9, IRGM, ITGA6, ITGAM, ITGAV, ITM2C, ITPR1, ITPRIP, IVNS1ABP, JAK1, JAK2, JAK3, JMY, JUN, KAT5, KAT8, KDM1A, KDM4A, KDR, KEAP1, KIF1B, KIF25, KIT, KITLG, KLHL22, KLHL3, KRT18, KRT8, KXD1, LACRT, LAMP1, LAMP2, LAMP3, LAMTOR1, LAMTOR2, LAMTOR3, LAMTOR4, LAMTOR5, LAPTM4A, LAPTM4B, LAPTM5, LARP1, LAT, LAT2, LCK, LEP, LEPR, LGALS12, LGALS3, LGALS8, LGALS9, LGMN, LIAS, LIPA, LIPT1, LPCAT3, LRRK2, LRSAM1, LTBR, LY96, LYN, LZTS1, M6PR, MADD, MAEL, MAGEA3, MAN2B1, MANBA, MAP1LC3A, MAP1LC3B, MAP1LC3C, MAP2K5, MAP3K5, MAP3K7, MAP6, MAPK15, MAPK3, MAPK7, MAPK8, MAPK8IP1, MAPK8IP2, MAPK9, MAPT, MARCHF7, MAZ, MCL1, MCOLN1, MDM2, MEFV, MELK, MET, MFF, MFN2, MFSD8, MIA, MID2, MIF, MILR1, MKNK2, MLH1, MLKL, MLLT11, MLST8, MMP1, MMP9, MNT, MOAP1, MPO, MPV17L, MRGPRX2, MSH2, MSH6, MSX1, MT1G, MT3, MTCL1, MTCL2, MTCL3, MTDH, MTF1, MTM1, MTMR3, MTMR4, MTMR8, MTMR9, MTOR, MUC1, MUL1, MYBBP1A, MYH14, MYH9, NACC2, NAGA, NAGLU, NAGPA, NANOS3, NAPSA, NBN, NCK1, NCK2, NCOA4, NDEL1, NDUFA13, NDUFS3, NEDD4, NEU1, NFATC4, NFE2L2, NFKB1, NFS1, NGF, NGFR, NHERF1, NKX3-1, NLE1, NLRC4, NLRP1, NLRP2, NLRP3, NLRP6, NLRP7, NME5, NMT1, NOC2L, NOD1, NOD2, NOG, NOL3, NONO, NOS3, NOX1, NPC1, NPC2, NPRL2, NQO1, NR4A2, NR4A3, NRBP2, NUPR1, OGG1, OPA1, OPTN, ORMDL3, OSBPL7, OTUB1, P2RX4, P2RX7, P4HB, PADI4, PAFAH1B2, PAK2, PAK5, PARK7, PARP1, PARP2, PAWR, PCBP1, PCBP2, PCGF2, PDCD10, PDCD5, PDCD6, PDHA1, PDHB, PDIA3, PDK1, PDK2, PDPK1, PDX1, PEA15, PEBP1, PELI3, PERP, PF4, PGAM5, PGD, PHB2, PHF23, PHIP, PHKG2, PHLDA3, PIAS4, PIDD1, PIH1D1, PIK3C2A, PIK3C3, PIK3CA, PIK3CB, PIK3CD, PIK3CG, PIK3R1, PIK3R2, PIM2, PINK1, PIP4K2A, PIP4K2B, PIP4K2C, PIP4P1, PJVK, PLA2G15, PLA2G3, PLA2G4A, PLAGL2, PLAUR, PLCG1, PLEKHF1, PLEKHM1, PLEKHM2, PLK2, PLK3, PLSCR3, PMAIP1, PML, POLB, POLDIP2, POU4F1, POU4F2, PPARD, PPIA, PPID, PPIF, PPM1F, PPP1CA, PPP1R13B, PPP1R15A, PPP2R1B, PPP3CC, PPP3R1, PPT1, PPT2, PRDX2, PRELID1, PRKAA1, PRKAA2, PRKAB1, PRKAB2, PRKACA, PRKAG1, PRKAG2, PRKAG3, PRKCA, PRKCD, PRKD1, PRKDC, PRKN, PRKRA, PRNP, PRODH, PROM2, PSAP, PSAPL1, PSEN1, PSMD10, PSME3, PTEN, PTGDR, PTGDS, PTGIS, PTGS2, PTH, PTPMT1, PTPN1, PTPN2, PTPN22, PTPRC, PTTG1IP, PYCARD, QARS1, QSOX1, RAB34, RAB39B, RAB3A, RAB3GAP1, RAB3GAP2, RAB7A, RAB8A, RAC2, RACK1, RAF1, RALB, RASIP1, RB1, RB1CC1, RBCK1, RELA, RET, RETREG1, RETREG3, RFFL, RHEB, RHOA, RHOT1, RHOT2, RIPK1, RIPK2, RIPK3, RMC1, RNF146, RNF152, RNF183, RNF186, RNF31, RNF34, RNF41, RNF5, ROCK1, RPL11, RPL26, RPL8, RPS27L, RPS3, RPS6KB1, RPS7, RPTOR, RRAGA, RRAGB, RRAGC, RRAGD, RRP8, RTKN2, RTL10, RUBCN, RUBCNL, RUFY4, S100A13, S100A8, S100A9, SAT1, SAT2, SCAF11, SCARB2, SCFD1, SCG2, SCN2A, SCOC, SCRT2, SEC22B, SELENOK, SELENOS, SENP1, SEPTIN4, SERINC3, SERPINE1, SESN1, SESN2, SESN3, SFN, SFPQ, SFRP1, SFRP2, SGMS1, SGPL1, SGPP1, SGSH, SH3BP4, SH3GLB1, SH3RF1, SHARPIN, SHH, SHISA5, SIAH1, SIAH2, SIRT1, SIRT2, SIVA1, SKIL, SLC11A1, SLC11A2, SLC17A5, SLC1A5, SLC25A5, SLC31A1, SLC35F6, SLC38A9, SLC39A14, SLC39A8, SLC3A2, SLC40A1, SLC7A11, SLC8A1, SMAD3, SMCR8, SMG1, SMPD1, SNAI1, SNAI2, SNAP23, SNAPIN, SNCA, SNRNP70, SNW1, SNX16, SNX32, SNX4, SNX5, SNX6, SOD1, SOD2, SORL1, SORT1, SP100, SPAG9, SPATA2, SPHK2, SPTLC1, SPTLC2, SQLE, SQSTM1, SRC, SREBF1, SREBF2, SRPX, SST, SSTR3, STAT1, STAT2, STAT3, STAT4, STAT5A, STAT5B, STAT6, STBD1, STEAP3, STING1, STK11, STK24, STK25, STK3, STK4, STRADB, STUB1, STX4, STXBP1, STXBP2, STYXL1, SUMF1, SUPT5H, SVIP, SYK, SYNPO2, SYTL4, SYVN1, TAB2, TAB3, TAF9, TAF9B, TBC1D14, TBC1D25, TBK1, TCF7L2, TCIRG1, TERT, TEX264, TF, TFDP1, TFDP2, TFEB, TFPT, TFRC, TGFB1, TGFB2, TGFBR1, THBS1, TICAM1, TICAM2, TIGAR, TIMM50, TIMP3, TIRAP, TLK2, TLR3, TLR4, TM2D1, TMBIM1, TMBIM6, TMC8, TMEM102, TMEM106B, TMEM109, TMEM117, TMEM14A, TMEM150A, TMEM150B, TMEM150C, TMEM161A, TMEM39A, TMEM39B, TMEM59, TNF, TNFAIP3, TNFRSF10A, TNFRSF10B, TNFRSF10C, TNFRSF12A, TNFRSF1A, TNFRSF1B, TNFRSF25, TNFSF10, TNFSF12, TOMM7, TOPORS, TP53, TP53BP2, TP53INP1, TP53INP2, TP63, TP73, TPCN1, TPCN2, TPD52L1, TPP1, TPT1, TRADD, TRAF1, TRAF2, TRAF5, TRAF7, TRAP1, TREM2, TRIAP1, TRIB3, TRIM13, TRIM14, TRIM21, TRIM22, TRIM27, TRIM32, TRIM34, TRIM38, TRIM39, TRIM5, TRIM6, TRIM65, TRIM68, TRIM8, TRIML1, TRIML2, TRPM7, TSC1, TSC2, TSLIG3A, TSPO, TXNDC12, TYK2, TYROBP, UACA, UBA5, UBB, UBE2K, UBE4B, UBQLN1, UBQLN2, UBQLN4, UCHL1, UFC1, UFL1, UFM1, ULK1, UMOD, UNC13D, UNC5B, URI1, USP10, USP13, USP21, USP28, USP30, USP33, USP36, USP47, UVRAG, VAMP7, VAMP8, VDAC1, VDAC2, VDAC3, VNN1, VPS13C, VPS13D, VPS26A, VPS26B, VPS33A, VPS33B, VPS35, VPS4A, WAC, WASHC1, WDFY3, WDR24, WDR35, WDR41, WDR6, WDR81, WIPI2, WNT4, WWOX, XBP1, XIAP, YAP1, YBX3, YWHAB, YWHAE, YWHAG, YWHAH, YWHAQ, YWHAZ, ZBP1, ZC3H12A, ZC3HC1, ZDHHC3, ZEB1, ZFYVE16, ZKSCAN3, ZMPSTE24, ZMYND11, ZNF205, ZNF385A, ZNF385B, ZNF622, ZSWIM2
